Gene lists read by software from the paper's tables and supplementary files (Rummagene). Names were converted to human gene symbols, whatever the organism studied; row order is not kept.

Genes (38): KLHL24 C2orf66 MANSC1 SLITRK3 TFPI2 SHMT1 EMC3 MTFP1 CAVIN2 TSPAN13 SMIM5 ACTR3B MR1 SLC25A25 PRELID3A MCCC2 DRC12 BAHCC1 PANX2 ZNF839 CHPF ABRA KIAA0232 SBF1 ETAA1 IBTK DDO MYH11 FUNDC2 CLEC2B SAP30L MIA3 PUDP NSRP1 BAALC ADI1 IL15 MYOM3
Column: 12864_2016_2671_MOESM1_ESM.docx-0-Gene_symbol

Genes (19): YPEL1 TMEM168 IL15 ISM2 AGTR1 METTL4 MYBPC1 CLYBL HNRNPK TRMT10A NRROS TTC38 AFF3 FGGY CD226 PDCL CASP7 ABRA FRMPD3
Column: 12864_2016_2671_MOESM1_ESM.docx-1-Gene_symbol

Genes (39): FABP1 ZDHHC22 GPCPD1 COQ10B MANSC1 LAS1L CHPF ATG2B VPS13D SEC22C TMEM132D KIAA0232 CD34 KDM7A SHMT1 GPR148 PRELID3A CEP15 FBXO39 MTFP1 SPATA2L ADSS1 SYNPO2 BAALC TIMP4 FGFBP1 KAT6B TECPR2 PITPNM3 LGR4 VDAC1 PLPP6 UBR1 FAM193B IGDCC4 DHRS7B SLC25A47 SELENOO MYADML2
Column: 12864_2016_2671_MOESM1_ESM.docx-2-Gene_symbol

Paper: PMC4855815
